Paper: PMC12463632
Source: Rummagene, which extracts columns of genes from supplementary tables. Genes are given as human symbols even where the study used another organism, and not in the table's order.

Column: DataSheet1.docx-1-Genes
Genes (5): GAPDH, CXCR1, TLR4, CXCR2, TLR2
